Paper: PMC3087322
Source: Rummagene, which extracts columns of genes from supplementary tables. Genes are given as human symbols even where the study used another organism, and not in the table's order.

Column: 1471-2407-10-414-S2.XLS-Sheet1-Common_name
Caption: we performed DNA microarray analysis and compared gene expression profiles among MCF-7, MCF-7-14 and MDA-MB-**2**  Additional file 2List of the 76 probe sets upregulated >2-fold in both MCF-7-14 and MDA-MB-231 cells compared with MCF-7 cells  Click here for file
Genes (56): ABHD14A, ADM, ANKRD28, ANXA8, AP4S1, ARHGAP24, ASPM, ATAD2, AURKB, CCDC15, CCHCR1, CCN1, CD44, CDC42BPA, CDKN1C, CEP152, CEP57, CFL2, CGAS, CLIP1, COL12A1, ERCC6L2, FAM114A1, FIRRM, GBP1, GPATCH11, HAUS8, IL27RA, INTS7, KLHL23, LAMB1, LAMB3, LGALS3BP, MYBL1, MYO19, NEK1, PCED1A, PLCD1, PLEKHA6, PLK4, RAD54L, RBM41, RIC1, SEC22C, SHROOM1, SIVA1, SLC20A1, SLF2, SMURF2, SOCS2, SPAG4, TCF3, TCIRG1, TIMM22, UHMK1, WWTR1

Column: 1471-2407-10-414-S3.XLS-Sheet1-Common_name
Caption: we performed DNA microarray analysis and compared gene expression profiles among MCF-7, MCF-7-14 and MDA-MB-2**3**  Additional file 3List of the 87 probe sets downregulated >2-fold in both MCF-7-14 and MDA-MB-231 cells compared with MCF-7 cells  Click here for file
Genes (62): ALDH3B2, ASMTL, BBLN, BMP7, BSPRY, C1orf115, CAB39L, CADM1, CAMK2N1, CBFA2T3, CD24, CLMB, CLSTN2, CRACDL, CSTA, CXCL12, DBNDD1, DCLK1, EBPL, ERGIC1, F12, GOT2, GPR160, ICA1, LFNG, MAOB, MOSPD3, MSMB, MSX2, NBEA, NEBL, NIPSNAP1, NOP53, PIK3R1, PMEPA1, PPIC, RAB25, RARS2, RMND5B, RNF44, RPRM, RPS21, SDR42E1, SELENOW, SEMA6D, SH3BGRL, SLC27A2, SLC6A14, ST3GAL1, SUSD2, SYNGR3, SYT1, SYTL5, THRB, TMEM143, TMEM64, TOM1L1, TRAF3IP2, TRAPPC6A, UGT1A1, UGT1A4, ZNF354A
